Paper: PMC13661227
Source: Rummagene, which extracts columns of genes from supplementary tables. Genes are given as human symbols even where the study used another organism, and not in the table's order.

Column: mmc3.xlsx-S2-Supplementary_Table_S2_qPCR_primer_sequences
Genes (11): GAPDH, GATA3, HAND2, KLF7, NEFL, PLXNA3, PTK2, RYK, STK11, SYNGAP1, SYNPO
